Gene lists read by software from the paper's tables and supplementary files (Rummagene). Names were converted to human gene symbols, whatever the organism studied; row order is not kept.

Genes (65): MGA, UBA2, HDAC7, ETV6, PIK3R1, JAK3, NT5C2, BCOR, KIT, IDH2, BRAF, PHF6, ASXL2, CBL, KRAS, TET2, NF1, MUTYH, SMARCB1, GIGYF2, WT1, RIT1, BRCA1, CTCF, SH2B3, BCORL1, CCND2, FANCM, TP53, NRAS, GATA2, PHIP, KDM6A, NCOR1, MYCN, STAG2, TBL1XR1, RAB27A, SAMD9, CCND3, RUNX1, MPL, ATM, SAMD9L, SETBP1, EZH2, BRCA2, PPM1D, SPI1, FLT3, NOTCH1, LZTR1, PMS2, JAK2, ASXL1, PTPN11, KMT2D, SOS1, DHX15, CSF3R, KMT2C, SUFU, RRAS2, IKZF1, RRAS
Column: BNEO_NEO-2025-000571-mmc2.xlsx-Supplemental_Table_2-Unnamed_6

Genes (24): MNX1, ELL, ZFP36L2, NF1, HOXA13, MECOM, NCOR1, CBFA2T3, NPM1, GATA2, CBFB, NIPBL, HOXA10, RUNX1, ETV6, KMT2A, PRDM16, MSI2, HSPA8, BCL11B, LTBP1, FLT3, RUNX1T1, CDK6
Column: BNEO_NEO-2025-000571-mmc2.xlsx-Supplemental_Table_4-Unnamed_1

Genes (25): BIRC6, POU2F2, ELL, MYH11, ENO1, NCOR1, RHOT1, KMT2A, NIPBL, CCDC28A, ARHGEF12, FLT3, CBFA2T3, RUNX1T1, ETV6, GATA2, GLIS2, ZFP36L2, MECOM, HOXB9, EVX1, ANGPT1, CDK6, PRDM16, RUNX1
Column: BNEO_NEO-2025-000571-mmc2.xlsx-Supplemental_Table_4-Unnamed_6

Paper: PMC12372921
